Paper: PMC8985428
Gene lists read by software from the paper's tables and supplementary files (Rummagene). Names were converted to human gene symbols, whatever the organism studied; row order is not kept.

Column: fphar-13-822023.nxml--Gene
Caption: or without treatment of 20-mM metformin for 48 h in triplicate. A total of **3**  Twenty significantly downregulated genes linked to cancer in Huh-7 cells treated with metforminCCR6PPFIA4CXCL1TCF24FADS2KNG1PDGFRADKK1PCNABMP4SKP2MARCKSMCM5MCM6FASNGYS1PPP2R1BIGF2CDCA3CREB3L2
Genes (10): CXCL1, PCNA, KNG1, MCM6, SKP2, MARCKS, MCM5, BMP4, FADS2, DUSP1

Column: fphar-13-822023.nxml--Gene_ID; fphar-13-822023.nxml--Gene_name
Genes (20): MCM5, CXCL1, CDCA3, PPP2R1B, DKK1, KNG1, FASN, FADS2, PPFIA4, PDGFRA, SKP2, TCF24, CREB3L2, CCR6, MARCKS, IGF2, BMP4, MCM6, GYS1, PCNA
